Paper: PMC11507615
Source: Rummagene, which extracts columns of genes from supplementary tables. Genes are given as human symbols even where the study used another organism, and not in the table's order.

Column: nihms-2030429.nxml-Table_1-Marker
Genes (27): ACKR1, AGGF1, BMX, CA4, CD248, CXCL16, EFNB2, FBLN5, FLT4, GJA4, HEY1, ICAM1, ICAM2, KDR, LTBP4, LYVE1, MCAM, NR2F2, PDPN, PROX1, RGCC, SELP, SEMA3G, SGK1, SOX17, SPARC, THBD
